Gene lists read by software from the paper's tables and supplementary files (Rummagene). Names were converted to human gene symbols, whatever the organism studied; row order is not kept.

Genes (5): C2, C3, C4A, C5, C6
Column: ECE3-6-2601.nxml--Code
Caption: The sequences of the five mitochondrial regions were aligned using the Muscle (Edgar **2**)  List of constrains used for the estimation of divergence times of endemic fish species in Lake BiwaC5C6C3C1C2C4–

Paper: PMC4798153
